Paper: PMC13612242
Source: Rummagene, which extracts columns of genes from supplementary tables. Genes are given as human symbols even where the study used another organism, and not in the table's order.

Column: 41375_2026_3070_MOESM2_ESM.pdf-0-TF
Genes (9): ELF4, FLI1, GABPA, ETV4, ETS1, ELK1, ETV1, ELF1, ELK4
